Source: Rummagene, which extracts columns of genes from supplementary tables. Genes are given as human symbols even where the study used another organism, and not in the table's order.

Genes (12): KRAS, KMT2D, ARID2, BRD4, FAT1, KDM5A, FBXW7, ERBB2, ANKRD11, TP53, SPEN, CIC
Column: CAM4-12-20470-s003.xlsx-Table_S3-Table_S3_Analysis_of_top_ten_frequently_mutated_cancer_related_genes_associated_with_EHCC_overall_survival
Caption: KRAS wild type tumor, 95% CI: 19.5–34.5 months, which showed in Table 2; Table **S3**  Table S3  Click here for additional data file

Genes (5): SF3B1, ERBB2, ARID1A, PIK3CA, KRAS
Column: CAM4-12-20470.nxml--Actionable_gene
Caption: A total of 29.7% of patients (11/**3**)  Potential actionable alteration levels of 37 EHCC sample in OncoKB databaseERBB2R678QARID1AKRASG13DA146VPIK3CASF3B1

Paper: PMC10652350
